Paper: PMC3150534
Source: Rummagene, which extracts columns of genes from supplementary tables. Genes are given as human symbols even where the study used another organism, and not in the table's order.

Column: v1.xml-Table_1-Gene_Symbol
Genes (10): CETP, COL9A3, DKC1, FLT4, MYC, ODC1, PRAME, RELN, SCN3A, TPD52
